Paper: PMC10117961
Gene lists read by software from the paper's tables and supplementary files (Rummagene). Names were converted to human gene symbols, whatever the organism studied; row order is not kept.

Column: Table_2.xlsx-Sheet1-Supplementary_Table_2_Differential_expression_analysis_of_cell_cycle_genes_in_the_TCGA-LUSC_cohort
Caption: genes were identified to be differently expressed in malignant and noncancerous LUSC tissues ( **Supplementary Table 2**)  Click here for additional data file
Genes (210): CENPO, BRCA2, FOXM1, RRM2, TFDP1, PRKCB, H3C12, PTK6, ZWILCH, NCAPD3, H2BC9, H2AC19, H4C1, H3C2, H2AC20, TUBB4A, PIF1, H2BC14, H2BC11, ESPL1, CDC25C, BUB1, SEM1, CDK1, NEK2, H2BC10, NCAPD2, ORC1, ZWINT, CCNA2, H4C8, DSCC1, MIS18A, H4C5, H3C11, DNA2, UBE2S, E2F1, CENPK, TEX15, NDE1, HAUS5, H3C6, CDC45, SKA1, RCC1, H3C10, RCC2, CENPW, CDCA8, HJURP, KNL1, CCNB1, PKMYT1, TUBB1, H4C12, GMNN, MCM10, FBXO5, CENPL, H4C14, RMI2, CHTF18, GINS4, CDC6, DMC1, H3C1, CENPU, CENPH, NUP155, H2BC3, TUBB3, CDK4, RUVBL1, CCNE2, TYMS, MCM4, H3C3, H2BC13, SPC25, CENPN, MZT2A, NCAPG2, DYNC1I1, PCNA, PRIM2, OIP5, E2F2, CENPF, ESCO2, H4C4, MCM5, CCNB2, CENPI, MCM8, SKP2, SPDL1, H2BC17, CEP72, CDC7, PSMD2, CCNE1, MCM6, SGO2, TUBA3E, LIN9, SPC24, MCM7, LIG1, MND1, PTTG1, DBF4, HMMR, H3C8, H2AC14, TUBA4B, DKC1, TK1, H4C15, H2AC8, TOP2A, H4C11, SMC4, BORA, GTSE1, H2AX, RBBP8, CDC20, KIF23, SMC1B, H2AC18, ERCC6L, KIF18A, BUB1B, SYCP2, TUBB8, ORC6, RBL1, TERT, NCAPG, CDKN2A, INCENP, RFC5, POLR2H, CENPP, SFN, H2BC8, TUBA1C, LMNB1, KIF2C, CENPA, CENPE, SYCE3, RANGAP1, AURKB, BRIP1, GINS2, NDC80, AURKA, POLE, TOPBP1, GINS3, KNTC1, TUBAL3, H2BC6, CDCA5, POLE2, H4C2, H2AC4, BLM, NDC1, GINS1, TPX2, NUF2, BIRC5, H3C7, CDC25A, UBE2C, VRK1, RNF168, FEN1, CLSPN, SYNE1, H2BC7, CKS1B, CHEK1, RMI1, NCAPH, SGO1, RFC4, CCNA1, H2BC5, TUBB2B, MCM2, EXO1, RAE1, PLK4, H4C3, CDT1, PLK1, CHEK2, BRCA1, RFC3, RAD51, KIF20A, CABLES1, MYBL2, CENPM, RHNO1, MAD2L1

Column: Table_4.xlsx-Sheet1-Supplementary_Table_4_The_results_of_univariate_Cox_regression_analysis
Caption: prognostic genes can be useful in distinguishing clinically meaningful molecular subtypes more effectively ( **Supplementary Table 4**)  Click here for additional data file
Genes (75): CCNA2, AURKA, FEN1, SGO2, MCM6, ERCC6L, BUB1, CENPF, CDT1, UBE2S, NCAPG2, SGO1, CENPA, LMNB1, SPC24, TK1, PLK4, BLM, BUB1B, CENPE, CDC25C, CDC45, ORC1, CENPM, CKS1B, CHEK1, MAD2L1, CDCA5, HJURP, ESCO2, SKA1, KIF20A, TPX2, MCM4, ESPL1, PTTG1, CDK1, GTSE1, CDC6, FOXM1, SPC25, PKMYT1, NCAPG, RRM2, AURKB, UBE2C, NDC80, CLSPN, EXO1, BIRC5, NEK2, PLK1, DSCC1, OIP5, RAD51, CENPK, NCAPH, KIF2C, MCM2, CCNB2, KIF23, CENPU, CENPI, CDC25A, HMMR, CENPW, CDCA8, RFC4, ZWINT, GINS4, KNL1, BRIP1, CDC20, CCNB1, MCM10

Column: Table_1.xlsx-Sheet1-Supplementary_Table_1_Differential_expression_analysis_of_cell_cycle_genes_in_the_TCGA-LUAD_cohort
Caption: cell cycle were determined to be differently expressed in LUAD and paracancerous tissues ( **Supplementary Table 1**)  Click here for additional data file
Genes (148): CDCA8, CENPF, MCM6, SYCE3, CCNE1, E2F2, H3C6, CLSPN, MCM4, H2BC10, H2BC9, CDK1, BRIP1, PKMYT1, H4C12, GINS2, NDC80, H4C5, TUBB4A, H3C1, BIRC5, CDC20, SYCP2, BRCA1, FOXM1, CENPK, CCNB1, CENPI, CDCA5, H4C14, H4C3, BLM, SKA1, PTTG1, SPC24, MAD2L1, H4C1, H3C11, SGO2, E2F1, CDT1, TOP2A, TERT, H2AC20, ERCC6L, MCM2, H3C12, GINS4, H2BC5, H4C11, H4C2, H2AC18, H2BC13, NCAPH, FEN1, TUBB1, RFC4, DSCC1, H2BC15, CCNA2, UBE2C, MND1, CKS1B, KIF20A, ESCO2, H4C15, H2AC14, DNA2, SMC1B, H2AC4, H2AC8, CENPW, AURKB, MYBL2, CENPA, ORC6, BUB1, RMI2, H2BC8, TUBB8, PLK1, H3C7, H2AC19, H3C13, HJURP, KNTC1, GTSE1, H3C14, UBE2S, GINS1, H3C8, NCAPG, TUBB3, H2BC11, TUBAL3, HMMR, EXO1, H3C10, H4C4, CDC6, ESPL1, KIF2C, CENPM, PTK6, H3C3, NEK2, CHEK2, KIF23, SGO1, H2BC7, CHTF18, LMNB1, CENPE, MCM10, RRM2, NCAPG2, SPC25, CENPU, H2BC14, ORC1, CDC25C, CHEK1, OIP5, H2BC6, ZWINT, TPX2, CCNE2, H2BC4, MSH5, TUBB2B, PIF1, CDKN2A, BUB1B, RCC1, RAD51, H4C8, PLK4, TUBA4B, POLE2, NUF2, H3C2, CCNB2, KNL1, CDC25A, H2BC17, CDC45, AURKA, TK1

Column: Table_3.xlsx-Sheet1-Supplementary_Table_3_The_results_of_correlation_between_gene_expression_and_clinical_stage
Caption: that 93 out of 143 potential genes were linked with the tumor stage ( **Supplementary Table 3**)  Click here for additional data file
Genes (19): BUB1, CDCA5, AURKB, CDC6, BLM, BUB1B, CCNE1, CCNA2, BIRC5, CDCA8, CDC25A, CCNB1, BRCA1, CCNB2, AURKA, CDC20, CDC45, BRIP1, CDC25C

Column: Table_3.xlsx-Sheet1-Unnamed_3
Caption: that 93 out of 143 potential genes were linked with the tumor stage ( **Supplementary Table 3**)  Click here for additional data file
Genes (19): CHTF18, ERCC6L, CHEK1, CLSPN, CKS1B, CENPE, CENPW, CHEK2, DSCC1, DNA2, CDK1, CENPK, CENPU, CENPF, CDT1, CENPM, E2F2, CENPI, CENPA

Column: Table_3.xlsx-Sheet1-Unnamed_6
Caption: that 93 out of 143 potential genes were linked with the tumor stage ( **Supplementary Table 3**)  Click here for additional data file
Genes (19): EXO1, GINS1, HMMR, GINS2, ESPL1, KNL1, GTSE1, MCM10, MCM2, GINS4, KIF20A, FOXM1, KIF23, FEN1, LMNB1, KIF2C, MAD2L1, ESCO2, HJURP

Column: Table_3.xlsx-Sheet1-Unnamed_9
Caption: that 93 out of 143 potential genes were linked with the tumor stage ( **Supplementary Table 3**)  Click here for additional data file
Genes (19): ORC1, POLE2, ORC6, NCAPG2, PIF1, NUF2, PLK4, MCM4, MCM6, NCAPG, OIP5, PTTG1, NDC80, PKMYT1, MND1, NCAPH, PLK1, MYBL2, NEK2

Column: Table_3.xlsx-Sheet1-Unnamed_12
Caption: that 93 out of 143 potential genes were linked with the tumor stage ( **Supplementary Table 3**)  Click here for additional data file
Genes (17): UBE2S, SPC24, TOP2A, RAD51, RRM2, TUBA4B, SGO2, ZWINT, SPC25, RMI2, RFC4, RCC1, TPX2, SKA1, TK1, SGO1, UBE2C
